Source: Rummagene, which extracts columns of genes from supplementary tables. Genes are given as human symbols even where the study used another organism, and not in the table's order.

Genes (7): GNA11 BAP1 SF3B1 EIF1AX PLCB4 CYSLTR2 GNAQ
Column: OncolRes-34-71831.nxml-Table_1-Gene

Paper: PMC12848709
